Gene lists read by software from the paper's tables and supplementary files (Rummagene). Names were converted to human gene symbols, whatever the organism studied; row order is not kept.

Genes (18): APOD, ATF4, CAST, CAV3, GAPDH, GJA1, GPNMB, IDH2, LPL, MAPK6, NME4, NOS2, PDK4, PPARGC1A, PRKCB, RORA, SMYD1, STAC
Column: Table_1.docx-0-Target_genes
Caption: obtained from published papers or the qPCR Primer Database (qPrimerDB; https://biodb.swu.edu.cn/qprimerdb/) as listed in **Table S1**  Click here for additional data file

Paper: PMC6785638
